Paper: PMC8508805
Gene lists read by software from the paper's tables and supplementary files (Rummagene). Names were converted to human gene symbols, whatever the organism studied; row order is not kept.

Column: ijms-22-10222.nxml--Gene
Caption: type 2 (NF-2) gene—tumors associated with mutations of NF-2 and tumors with non-NF-2 mutations (**Table 1**)  Gene alterations of meningiomas with corresponding WHO grade, location, and potential therapies. Abbreviations: NF-2, neurofibromatosis 2; TRAF7, Tumor necrosis factor receptor-associated factor 7; KLF4, Kruppel-like factor 4; ATK1, v-Akt murine thymoma viral oncogene homolog 1; PIK3CA, Phosphatidyl-inositol-4,5-Bisphosphate 3-Kinase Catalytic Subunit Alpha; SMO, Smoothened, frizzled class G protein-coupled receptor; POLR2A, enzyme RNA polymerase II, subunit A; SMARCB1, SWI/SNF-Related, matrix-associated, actin-dependent regulator of chromatin subfamily B member 1NF-2TRAF7KLF4AKT1PIK3CASMOPOLR2ASMARCB1
Genes (7): AKT1 TRAF7 KLF4 SMARCB1 POLR2A PIK3CA SMO
